Paper: PMC5880256
Gene lists read by software from the paper's tables and supplementary files (Rummagene). Names were converted to human gene symbols, whatever the organism studied; row order is not kept.

Column: supp_mcs.a002246_Supplemental_Table_2.xlsx-Sheet1-NEARBY_GENES
Caption: Supplemental Material
Genes (33): ADAMTS20 ANO9 ARHGEF10L CCT3 CERS1 CHRNB3 CIITA CUX2 DOK3 ERBB3 FAM8A1 FAT3 GSTA3 HYKK IDH1 KDR KLF14 LAMA5 LIPK MEOX1 MYPOP NAA16 NEK4 NGEF PCDHAC1 PTGDR2 SH3GLB2 SMPD1 SP3 SYTL2 TAF4B TTLL13 ZNF517

Column: supp_mcs.a002246_Supplemental_Table_1.xlsx-Both_in_mother_and_child-Gene_refGene
Caption: Supplemental Material
Genes (47): ACE ACVR1B ATRX BTBD19 C21orf58 CBLB CDKN2A CNTNAP2 COL18A1 COL4A1 DDX59 DMD FAM171B FILIP1 ITGA6 LPIN2 LRRC57 MAP1A MCPH1 MYOM1 NBEA NLRP3 NPHP3 NR4A3 NSD2 OR10A3 OR2M2 OR56A4 OR5B17 OR5L1 POU4F2 PRICKLE4 PSEN2 ROGDI RP1L1 SLC19A3 SYNE1 TMC8 TMEM43 TNS2 TP53 TRIP11 USH2A UTP20 VPS33B VWF ZNF462

Column: supp_mcs.a002246_Supplemental_Table_1.xlsx-Only_in_child-Gene_refGene
Caption: Supplemental Material
Genes (29): ABCB6 ADGRV1 ALDH16A1 CACNA1E CD320 CHRNB2 CIZ1 CYP11B1 D2HGDH DLL1 DRD2 DTX3L DYSF ERCC6 KCNJ10 KCNT1 LAMA2 LDB3 LDLR LFNG PNPLA7 RP1 SERPINA10 TMC1 TMPRSS6 TRAK1 TTN VSX2 ZNF469
